Paper: PMC6851129
Source: Rummagene, which extracts columns of genes from supplementary tables. Genes are given as human symbols even where the study used another organism, and not in the table's order.

Column: 41467_2019_13146_MOESM4_ESM.xlsx-Table_3-Gene_symbol
Caption: Supplementary Data 1-7
Genes (11): MT-ATP8, MT-CO1, MT-CO2, MT-CO3, MT-CYB, MT-ND2, MT-ND3, MT-ND4, MT-ND4L, MT-ND5, MT-ND6

Column: 41467_2019_13146_MOESM4_ESM.xlsx-Table_6-Unnamed_11
Caption: Supplementary Data 1-7
Genes (867): AARSD1, ACADM, ACAT1, ACO2, ACTB, ACTG1, ACTN4, ACTR2, ACVR2A, ADSL, AHCY, AIP, AKIRIN2, AKR1B1, ALAS1, ALDH7A1, ALDOA, ALYREF, AMOT, ANAPC11, ANP32A, ANP32B, APEX1, APOBEC3C, APRT, ARAF, ARF1, ARF4, ARFGEF3, ARHGDIA, ARIH1, ARL6IP5, ARPC1A, ARPC3, ASNS, ATF3, ATF4, ATF6, ATP1A1, ATP2A2, ATP5F1A, ATP5F1B, ATP5F1D, ATP5F1E, ATP5IF1, ATP5MC3, ATP5ME, ATP5MF, ATP5MF-PTCD1, ATP5MK, ATP5PB, ATP5PD, ATP5PO, ATP6V0C, ATP6V1E1, ATP6V1F, AURKB, AZIN1, B2M, BAG6, BCCIP, BEX3, BIRC5, BOD1, BOLA2-SMG1P6, BPNT1, BRK1, BSG, BTF3, BTF3L4, BUB1, BZW1, BZW2, C11orf58, C12orf57, C1QBP, C8orf58, CA2, CACYBP, CALM2, CALM3, CALR, CAMK1D, CANX, CAPNS1, CASC3, CBR4, CBX5, CCDC167, CCDC47, CCNB1IP1, CCNG1, CCNI, CCNK, CCT2, CCT4, CCT6A, CCT7, CD164, CD2BP2, CD63, CDC37, CDC42EP1, CDC5L, CDK2, CDK4, CDK6, CDT1, CDV3, CENPH, CHCHD10, CHCHD2, CHD3, CHD4, CHID1, CHRNA4, CHST8, CHTOP, CKB, CKMT1A, CKMT1B, CKS1B, CKS2, CLNS1A, CLTA, CNBP, CNIH1, COASY, COMMD4, COMMD6, COPZ1, COX4I1, COX5A, COX5B, COX6A1, COX6B1, COX6C, COX7B, COX7C, COX8A, COXFA4, CPE, CPNE1, CPSF3, CS, CSDE1, CSE1L, CSNK2B, CST3, CSTF3, CTDNEP1, CTH, CUTA, CYCS, DAD1, DAP3, DAZAP2, DBI, DCTN2, DCTPP1, DDRGK1, DDX17, DDX21, DDX5, DEK, DHRS4, DHX15, DHX36, DIS3, DLST, DMAC1, DMKN, DNAJA1, DNAJB6, DNAJC8, DRAP1, DSN1, DSTN, DUT, DYNC1H1, DYNLRB1, DYNLT1, ECI1, EEF1A1, EEF1A2, EEF1B2, EEF1D, EEF1G, EEF2, EIF1, EIF1AX, EIF1B, EIF2S3, EIF3C, EIF3D, EIF3E, EIF3F, EIF3G, EIF3H, EIF3I, EIF3L, EIF3M, EIF4A2, EIF4A3, EIF4EBP1, EIF4G1, EIF4G2, EIF4H, EIF5A, EIF6, ELOF1, ELP2, EMC4, EMG1, ENO1, ENSA, ENTREP3, ENY2, EPRS1, ERGIC3, ERH, ERLIN2, ERP29, ESD, ESS2, EWSR1, EXOSC1, EXOSC2, EXOSC8, FABP5, FAM50A, FANCI, FARSA, FAU, FBL, FBXL3, FBXO11, FKBP3, FOXC1, FOXO4, FSTL1, FTH1, FTL, FUBP1, FUZ, GABARAP, GABARAPL2, GANAB, GAPDH, GAR1, GDI2, GLA, GLO1, GLOD4, GMPS, GNAS, GNB1, GNG5, GNL2, GNL3, GOT2, GPI, GPS1, GPX1, GRHPR, GSPT1, GSTCD, GSTP1, GSTZ1, GTF2F2, GTF2H3, GTF3C5, GTPBP1, GTPBP3, H1-10, H1-2, H2AC25, H2AZ1, H2BC12, H2BC5, H3-3A, H3-3B, H4C14, H4C15, H4C2, H4C3, HADH, HAX1, HDAC1, HDAC2, HDLBP, HES1, HEY1, HIGD2A, HINT1, HIRIP3, HLA-A, HLA-B, HLA-F, HMGA1, HMGB1, HMGB2, HMGN1, HMGN2, HMGN5, HNRNPA0, HNRNPA1, HNRNPA1L2, HNRNPA2B1, HNRNPAB, HNRNPC, HNRNPD, HNRNPH1, HNRNPH2, HNRNPH3, HNRNPK, HNRNPL, HNRNPM, HNRNPU, HNRNPUL1, HOXB9, HPRT1, HSBP1, HSD17B12, HSP90AA1, HSP90B1, HSPA1B, HSPA5, HSPA8, HSPA9, HSPB1, IDH3B, IFNAR1, ILF3, ILRUN, IMPDH2, INTS8, IP6K2, IPO8, IRF3, JOSD1, JPT1, JUN, KARS1, KCNK3, KCTD15, KDELR1, KDM6A, KHDRBS1, KHSRP, KPNA2, KPNB1, KRTAP19-1, LDHB, LENG8, LHFPL2, LMNB1, LMO4, LONP1, LRFN4, LRPAP1, LSM5, LSM7, LUC7L2, LUC7L3, MACROH2A2, MAD2L1, MAF, MAGED1, MAGOH, MAGOHB, MAP2K2, MAPRE1, MARCKS, MAX, MAZ, MCL1, MCM5, MCM7, MCMBP, MCTS1, MDH1, MED28, MED6, MGST2, MGST3, MICOS10, MIF, MIS18A, MKLN1, MMADHC, MORF4L1, MORF4L2, MPI, MRFAP1, MRFAP1L1, MRPL12, MRPL17, MRPL20, MRPL21, MRPL22, MRPL3, MRPL33, MRPL42, MRPL47, MRPL51, MRPL52, MRPL55, MRPL9, MRPS18B, MRPS21, MRPS28, MRPS33, MSH2, MTHFD1, MTHFD2, MTPN, MYL6, MZT2A, NACA, NACA2, NAP1L1, NASP, NCAPD2, NCAPH2, NDRG1, NDUFA1, NDUFA13, NDUFA2, NDUFA7, NDUFAB1, NDUFAF2, NDUFAF3, NDUFAF4, NDUFB11, NDUFB4, NDUFB5, NDUFB6, NDUFB9, NDUFC2, NDUFS1, NDUFS5, NDUFV1, NDUFV3, NEDD8, NEDD8-MDP1, NFKBID, NHP2, NKAPD1, NME1, NME1-NME2, NME2, NME4, NMT1, NOL11, NOL7, NOLC1, NONO, NOP53, NOP56, NPC2, NPDC1, NPM1, NPM3, NR2F2, NRG1, NSL1, NUCKS1, NUCLEOLIN, NUP133, NUP43, NUTF2, NVL, OAZ1, OCIAD1, OGT, OLA1, OS9, OST4, PABPC1, PABPC4, PARK7, PARN, PARP1, PCBP2, PCLAF, PCNA, PDAP1, PDS5A, PEBP1, PEF1, PERP, PFDN4, PFDN5, PFDN6, PFKP, PFN1, PGK1, PHB1, PHB2, PHF5A, PICALM, PIH1D1, PKM, PLRG1, PLS3, PLSCR3, PMAIP1, PMF1, PMF1-BGLAP, PMPCB, PNN, PNRC2, POLA2, POLB, POLR2E, POLR2L, PPA1, PPA2, PPDPF, PPIA, PPIB, PPIH, PPP1CC, PPP1R14A, PPP1R15B, PPP1R7, PPP2CA, PPP2R5D, PPP4C, PPP6R3, PQBP1, PRAF2, PRCC, PRDX2, PRDX3, PRDX4, PRDX6, PRIM2, PRKCSH, PRPF19, PRPF31, PRPF38A, PRPS1, PRR11, PRRC2C, PSAP, PSAT1, PSENEN, PSIP1, PSMA1, PSMA4, PSMA5, PSMB1, PSMB2, PSMB4, PSMB5, PSMB6, PSMB7, PSMC4, PSMD10, PSMD11, PSMD13, PSMD14, PSMD4, PTBP1, PTMA, PTMS, PTOV1, PYCR2, R3HDM2, RAB11A, RAB1A, RAB2A, RAB8A, RABAC1, RAC1, RAC3, RACK1, RAD23B, RADX, RALY, RAN, RARS1, RBBP4, RBIS, RBM14, RBM26, RBM3, RBM5, RBMX, RBX1, RCC1, RCC2, RDX, RETSAT, RFC4, RHOA, RHOB, RNASEH2A, RNF138, RNF182, RNF187, ROMO1, RPA2, RPL10, RPL10A, RPL12, RPL13, RPL14, RPL15, RPL17, RPL18, RPL18A, RPL19, RPL22, RPL23, RPL23A, RPL24, RPL26, RPL27A, RPL28, RPL29, RPL3, RPL31, RPL32, RPL34, RPL35, RPL35A, RPL36, RPL38, RPL39, RPL4, RPL41, RPL5, RPL6, RPL7, RPL7A, RPL8, RPL9, RPLP0, RPLP1, RPLP2, RPS10, RPS10-NUDT3, RPS11, RPS12, RPS13, RPS14, RPS15, RPS15A, RPS16, RPS18, RPS19, RPS2, RPS21, RPS23, RPS24, RPS25, RPS27, RPS27A, RPS28, RPS29, RPS3, RPS3A, RPS4X, RPS5, RPS6, RPS7, RPS8, RPS9, RPSA, RRAGC, RRM1, RRM2, RSL1D1, RSL24D1, RTCB, RTL8C, RTN3, SAP18, SAR1A, SART1, SDHC, SEC11A, SEC22B, SEC61B, SEC61G, SELENOF, SEM1, SEPHS2, SERBP1, SERF2, SERINC1, SERP1, SF3A2, SF3B1, SF3B3, SF3B5, SF3B6, SFPQ, SFSWAP, SFXN3, SHISA5, SHMT2, SKA2, SKIC3, SKP1, SLC16A1, SLC1A5, SLC25A36, SLC25A5, SLC25A6, SLC38A2, SLC39A7, SLIRP, SLIT2, SMC1A, SMC4, SMIM26, SMNDC1, SMO, SMYD5, SND1, SNRNP200, SNRNP70, SNRPA, SNRPB, SNRPB2, SNRPD1, SNRPD2, SNRPE, SNRPF, SNRPG, SNU13, SNX17, SNX5, SOD1, SOX4, SPCS2, SRP9, SRSF5, SRSF7, SSB, SSBP1, SSR2, SSR3, SSR4, ST13, STARD7, STC2, STEEP1, STIP1, STMN1, STOML2, STRAP, STYXL1, SUB1, SUMO1, SUMO2, SUPT6H, SYNCRIP, SZRD1, TAF15, TAF7, TAGLN2, TALDO1, TARDBP, TARS1, TATDN3, TBCA, TBKBP1, TCEAL8, TCEAL9, TCOF1, TCP1, TFAP2A, TFG, TFRC, TIMM17A, TIMM9, TIMMDC1, TM9SF2, TMA7, TMBIM6, TMCO1, TMED10, TMEM14B, TMEM14C, TMEM258, TMEM50A, TMSB10, TMX2, TOMM20, TOMM22, TOMM5, TOMM7, TOP2A, TP53, TPI1, TPMT, TPT1, TPX2, TRA2A, TRIM28, TRIR, TRMT112, TROAP, TSC22D3, TSFM, TSNAX, TUBA1A, TUBA1B, TUBA1C, TUBB4B, TUBG1, TUFM, TXN, TXN2, U2AF1, UBA1, UBA52, UBAP2, UBB, UBC, UBE2B, UBE2D3, UBE2G2, UBE2M, UBL5, UBXN6, UCHL1, UQCC1, UQCC5, UQCR10, UQCR11, UQCRH, UQCRHL, UQCRQ, USF1, USP1, VBP1, VIM, VPS25, WBP2, WDR26, WDR75, WDR77, WDR83OS, XRCC5, XRCC6, YBX1, YBX3, YIPF3, YME1L1, YWHAQ, YWHAZ, ZFAND5, ZIC2, ZMYND10, ZNF146, ZNF207, ZNF503, ZNF768, ZNF771, ZRANB2, ZWINT

Column: 41467_2019_13146_MOESM4_ESM.xlsx-Table_6-Unnamed_12
Caption: Supplementary Data 1-7
Genes (853): AARSD1, ACADM, ACAT1, ACO2, ACTB, ACTG1, ACTN4, ACTR2, ACVR2A, ADSL, AHCY, AIP, AKIRIN2, AKR1B1, ALAS1, ALDH7A1, ALDOA, ALYREF, AMOT, ANAPC11, ANP32A, ANP32B, APEX1, APOBEC3C, APRT, ARAF, ARF1, ARF4, ARFGEF3, ARHGDIA, ARIH1, ARL6IP5, ARPC1A, ARPC3, ASNS, ATF3, ATF4, ATF6, ATP1A1, ATP2A2, ATP5F1A, ATP5F1B, ATP5F1D, ATP5F1E, ATP5IF1, ATP5MC3, ATP5ME, ATP5MF, ATP5MF-PTCD1, ATP5MK, ATP5PB, ATP5PD, ATP5PO, ATP6V0C, ATP6V1E1, ATP6V1F, AURKB, AZIN1, BCCIP, BEX3, BIRC5, BOD1, BPNT1, BRK1, BSG, BTF3, BTF3L4, BUB1, BZW1, BZW2, C11orf58, C12orf57, C1QBP, C8orf58, CA2, CACYBP, CALM2, CALM3, CALR, CAMK1D, CANX, CAPNS1, CASC3, CBR4, CBX5, CCDC167, CCDC47, CCNB1IP1, CCNG1, CCNI, CCNK, CCT2, CCT4, CCT6A, CCT7, CD164, CD2BP2, CD63, CDC37, CDC42EP1, CDC5L, CDK2, CDK4, CDK6, CDT1, CDV3, CENPH, CHCHD10, CHCHD2, CHD3, CHD4, CHID1, CHRNA4, CHST8, CHTOP, CKB, CKMT1A, CKMT1B, CKS1B, CKS2, CLNS1A, CLTA, CNBP, CNIH1, COASY, COMMD4, COMMD6, COPZ1, COX4I1, COX5A, COX5B, COX6A1, COX6B1, COX6C, COX7B, COX7C, COX8A, COXFA4, CPE, CPNE1, CPSF3, CS, CSDE1, CSE1L, CST3, CSTF3, CTDNEP1, CTH, CUTA, CYCS, DAD1, DAP3, DAZAP2, DBI, DCTN2, DCTPP1, DDRGK1, DDX17, DDX21, DDX5, DEK, DHRS4, DHX15, DIS3, DLST, DMAC1, DMKN, DNAJA1, DNAJB6, DNAJC8, DRAP1, DSN1, DSTN, DUT, DYNC1H1, DYNLRB1, DYNLT1, ECI1, EEF1A1, EEF1A2, EEF1B2, EEF1D, EEF1G, EEF2, EIF1, EIF1AX, EIF1B, EIF2S3, EIF3C, EIF3D, EIF3E, EIF3F, EIF3G, EIF3H, EIF3I, EIF3L, EIF3M, EIF4A2, EIF4A3, EIF4EBP1, EIF4G1, EIF4G2, EIF4H, EIF5A, EIF6, ELOF1, ELP2, EMC4, EMG1, ENO1, ENSA, ENTREP3, ENY2, EPRS1, ERGIC3, ERH, ERLIN2, ERP29, ESD, ESS2, EWSR1, EXOSC1, EXOSC2, EXOSC8, FABP5, FAM50A, FANCI, FARSA, FAU, FBL, FBXL3, FBXO11, FKBP3, FOXC1, FOXO4, FSTL1, FTH1, FTL, FUBP1, FUZ, GABARAP, GABARAPL2, GANAB, GAPDH, GAR1, GARS1, GDI2, GLA, GLO1, GLOD4, GMPS, GNAS, GNB1, GNG5, GNL2, GNL3, GOT2, GPS1, GPX1, GRHPR, GSPT1, GSTCD, GSTP1, GSTZ1, GTF2F2, GTF2H3, GTF3C5, GTPBP1, GTPBP3, H1-10, H1-2, H2AC25, H2AZ1, H2BC12, H2BC5, H3-3A, H3-3B, H4C14, H4C15, H4C2, H4C3, HADH, HAX1, HDAC1, HDAC2, HDLBP, HES1, HEY1, HIGD2A, HINT1, HIRIP3, HMGA1, HMGB1, HMGB2, HMGN1, HMGN2, HMGN5, HNRNPA0, HNRNPA1, HNRNPA1L2, HNRNPA2B1, HNRNPAB, HNRNPC, HNRNPD, HNRNPH1, HNRNPH2, HNRNPH3, HNRNPK, HNRNPL, HNRNPM, HNRNPU, HNRNPUL1, HOXB9, HPRT1, HSBP1, HSD17B12, HSP90AA1, HSP90B1, HSPA5, HSPA8, HSPA9, HSPB1, IDH3B, IFNAR1, ILF3, ILRUN, IMPDH2, INTS8, IP6K2, IPO8, IRF3, JOSD1, JPT1, JUN, KARS1, KCNK3, KCTD15, KDELR1, KDM6A, KHDRBS1, KHSRP, KPNA2, KPNB1, KRTAP19-1, LDHB, LHFPL2, LMNB1, LMO4, LONP1, LRFN4, LRPAP1, LSM5, LSM7, LUC7L2, LUC7L3, MACROH2A2, MAD2L1, MAF, MAGED1, MAGOH, MAGOHB, MAP2K2, MAPRE1, MARCKS, MARS1, MAX, MAZ, MCL1, MCM5, MCM7, MCMBP, MCTS1, MDH1, MED28, MED6, MGST2, MGST3, MICOS10, MIF, MIS18A, MKLN1, MMADHC, MORF4L1, MORF4L2, MPI, MRFAP1, MRFAP1L1, MRPL12, MRPL17, MRPL20, MRPL21, MRPL22, MRPL3, MRPL33, MRPL42, MRPL47, MRPL51, MRPL52, MRPL55, MRPL9, MRPS18B, MRPS21, MRPS28, MRPS33, MSH2, MTHFD1, MTHFD2, MTPN, MYL6, MZT2A, NACA, NACA2, NAP1L1, NASP, NCAPD2, NCAPH2, NDRG1, NDUFA1, NDUFA13, NDUFA2, NDUFA7, NDUFAB1, NDUFAF2, NDUFAF3, NDUFAF4, NDUFB11, NDUFB4, NDUFB5, NDUFB6, NDUFB9, NDUFC2, NDUFS1, NDUFS5, NDUFV1, NDUFV3, NEDD8, NEDD8-MDP1, NFKBID, NHP2, NKAPD1, NME1, NME1-NME2, NME2, NME4, NMT1, NOL11, NOL7, NOLC1, NONO, NOP53, NOP56, NPC2, NPDC1, NPM1, NPM3, NR2F2, NRG1, NSL1, NUCKS1, NUCLEOLIN, NUP133, NUP43, NUTF2, NVL, OAZ1, OCIAD1, OGT, OLA1, OS9, OST4, PABPC1, PABPC4, PARK7, PARP1, PCBP2, PCLAF, PCNA, PDAP1, PDS5A, PEBP1, PEF1, PERP, PFDN4, PFDN5, PFDN6, PFKP, PFN1, PGK1, PHB1, PHB2, PHF5A, PICALM, PIH1D1, PKM, PLRG1, PLS3, PLSCR3, PMAIP1, PMF1, PMF1-BGLAP, PMPCB, PNN, PNRC2, POLA2, POLB, POLR2E, POLR2L, PPA1, PPA2, PPDPF, PPIA, PPIB, PPIH, PPP1CC, PPP1R14A, PPP1R15B, PPP1R7, PPP2CA, PPP2R5D, PPP4C, PPP6R3, PQBP1, PRAF2, PRCC, PRDX2, PRDX3, PRDX4, PRDX6, PRIM2, PRKCSH, PRPF19, PRPF38A, PRPS1, PRR11, PRRC2C, PSAP, PSAT1, PSENEN, PSIP1, PSMA1, PSMA4, PSMA5, PSMB1, PSMB2, PSMB4, PSMB5, PSMB6, PSMB7, PSMC4, PSMD10, PSMD11, PSMD13, PSMD14, PSMD4, PTBP1, PTMA, PTMS, PTOV1, PYCR2, QARS1, R3HDM2, RAB11A, RAB1A, RAB2A, RAB8A, RABAC1, RAC1, RAC3, RACK1, RAD23B, RADX, RALY, RAN, RARS1, RBBP4, RBIS, RBM14, RBM26, RBM3, RBM5, RBMX, RBX1, RCC1, RCC2, RDX, RETSAT, RFC4, RHOA, RHOB, RNASEH2A, RNF138, RNF182, RNF187, ROMO1, RPA2, RPL10, RPL10A, RPL12, RPL13, RPL14, RPL15, RPL17, RPL18, RPL18A, RPL19, RPL22, RPL23, RPL23A, RPL24, RPL26, RPL27A, RPL28, RPL29, RPL3, RPL31, RPL32, RPL34, RPL35, RPL35A, RPL36, RPL38, RPL39, RPL4, RPL41, RPL5, RPL6, RPL7, RPL7A, RPL8, RPL9, RPLP0, RPLP1, RPLP2, RPS10, RPS10-NUDT3, RPS11, RPS12, RPS13, RPS14, RPS15, RPS15A, RPS16, RPS19, RPS2, RPS21, RPS23, RPS24, RPS25, RPS27, RPS27A, RPS28, RPS29, RPS3, RPS3A, RPS4X, RPS5, RPS6, RPS7, RPS8, RPSA, RRAGC, RRM1, RRM2, RSL1D1, RSL24D1, RTCB, RTL8C, RTN3, SAP18, SAR1A, SART1, SDHC, SEC11A, SEC22B, SEC61B, SEC61G, SELENOF, SEM1, SEPHS2, SERBP1, SERF2, SERINC1, SERP1, SF3A2, SF3B1, SF3B3, SF3B5, SF3B6, SFPQ, SFSWAP, SFXN3, SHISA5, SHMT2, SKA2, SKIC3, SKP1, SLC16A1, SLC1A5, SLC25A36, SLC25A5, SLC25A6, SLC38A2, SLIRP, SLIT2, SMC1A, SMC4, SMIM26, SMNDC1, SMO, SMYD5, SND1, SNRNP200, SNRNP70, SNRPA, SNRPB, SNRPB2, SNRPD1, SNRPD2, SNRPE, SNRPF, SNRPG, SNU13, SNX17, SNX5, SOD1, SOX4, SPCS2, SRP9, SRSF5, SRSF7, SSB, SSR2, SSR3, SSR4, ST13, STARD7, STC2, STEEP1, STIP1, STMN1, STOML2, STRAP, STYXL1, SUB1, SUMO1, SUMO2, SUPT6H, SYNCRIP, SZRD1, TAF7, TAGLN2, TALDO1, TARDBP, TARS1, TATDN3, TBCA, TBKBP1, TCEAL8, TCEAL9, TCOF1, TCP1, TFAP2A, TFG, TFRC, TIMM17A, TIMM9, TIMMDC1, TM9SF2, TMA7, TMBIM6, TMCO1, TMED10, TMEM14B, TMEM14C, TMEM258, TMEM50A, TMSB10, TMX2, TOMM20, TOMM22, TOMM5, TOMM7, TOP2A, TP53, TPI1, TPMT, TPT1, TPTEP2-CSNK1E, TPX2, TRA2A, TRIM28, TRIR, TRMT112, TROAP, TSC22D3, TSFM, TSNAX, TUBA1A, TUBA1B, TUBA1C, TUBB4B, TUBG1, TUFM, TXN, TXN2, U2AF1, UBA1, UBA52, UBAP2, UBB, UBC, UBE2B, UBE2D3, UBE2G2, UBE2M, UBL5, UBXN6, UCHL1, UQCC1, UQCC5, UQCR10, UQCR11, UQCRH, UQCRHL, UQCRQ, USF1, USP1, VBP1, VIM, VPS25, WBP2, WDR26, WDR75, WDR77, WDR83OS, XRCC5, XRCC6, YBX1, YBX3, YIPF3, YME1L1, YWHAQ, YWHAZ, ZFAND5, ZIC2, ZMYND10, ZNF146, ZNF207, ZNF503, ZNF768, ZNF771, ZRANB2, ZWINT
